Gene lists read by software from the paper's tables and supplementary files (Rummagene). Names were converted to human gene symbols, whatever the organism studied; row order is not kept.

Genes (9): HIPK1, MAPK7, GSK3B, MAPK1, HIPK3, MAPK8, DYRK4, MAPK3, MAPK9
Column: pone.0080207.s002.xls-Other_PK_summary-Unnamed_1
Caption: top sites by spectral count in HCT-116 xenografts. All 71 sites are presented in **Table S2**  Phosphotyrosine peptides from HCT-116 tumors: untreated vs. dasastinibReferences. (XLS)  Click here for additional data file

Paper: PMC3832668
